Paper: PMC12421488
Gene lists read by software from the paper's tables and supplementary files (Rummagene). Names were converted to human gene symbols, whatever the organism studied; row order is not kept.

Column: MEC-34-e70057.nxml-TABLE_1-Gene_name
Genes (16): ANK2, ARRDC3, BARD1, CYP27B1, FBXL20, HOXC10, IDH1, IKZF2, ITPR3, KCNQ1, KLHL23, NPC1, NR2F1, PAX3, RHAG, ZNF385A
